Paper: PMC7470626
Source: Rummagene, which extracts columns of genes from supplementary tables. Genes are given as human symbols even where the study used another organism, and not in the table's order.

Column: v1.xml-Table_2-Unnamed_1; v1.xml-Table_3-Unnamed_1
Genes (15): CCL1, CD14, CXCL1, CXCL2, FAS, FASLG, ICAM1, IL1A, IL1B, IL2, IL4, MYD88, TLR2, TLR4, TNF
